Paper: PMC11927868
Gene lists read by software from the paper's tables and supplementary files (Rummagene). Names were converted to human gene symbols, whatever the organism studied; row order is not kept.

Column: IJCM-50-175.nxml-Table_2-Cluster_designation
Genes (5): C2, C5, C6, C3, C4A
